Paper: PMC13626212
Source: Rummagene, which extracts columns of genes from supplementary tables. Genes are given as human symbols even where the study used another organism, and not in the table's order.

Column: v1.xml-Table_2-Gene_name; v2.xml-Table_2-Gene_Name
Genes (22): DUSP11, NAT8, RNF40, FUS, OPLAH, KDM8, AGXT2, CYP26B1, ACADS, AUP1, ALMS1, STAMBP, TLCD3B, DPEP1, NUPR1, PRRT2, SLC6A13, MS4A14, IL4R, EGR4, ITGAL, MVP
